Paper: PMC4138095
Gene lists read by software from the paper's tables and supplementary files (Rummagene). Names were converted to human gene symbols, whatever the organism studied; row order is not kept.

Column: pone.0104282.s005.xls-S3_res-A_list_of_differentially_methylated_genes
Caption: we identified 1488 differentially expressed genes and 1337 differentially methylated genes (Table S1 and **S2**)  A list of differentially methylated genes. (XLS)  Click here for additional data file
Genes (1290): CHL1, SKP2, HTR7, SPRY2, STXBP6, BACE2, ST6GALNAC3, ATP9A, SRSF3, CADPS, LRRTM1, GAS7, MRPL52, CYB561, FPR1, GNG4, CBFB, ANGPTL5, C1orf52, ZNF436, MCAM, MRRF, EXOSC6, PCDHGB1, CCT8, TRPM2, RETREG2, CYB561A3, RNF38, POU4F2, DCPH1, FGF11, NR2E1, GRM7, CLIP4, GPX7, PROCA1, ATF5, COX8A, HLA-DQA2, GPR25, PRB1, AQP3, THAP9, FES, TTLL1, SHLD2, ERGIC1, LMBRD2, TM4SF1, HCN4, HES6, CCDC47, ZSCAN12, PIH1D1, PHOX2A, BCAN, ZFAND6, BOD1L1, IQGAP2, HAAO, TIMM10B, CXCL1, TRAPPC4, AMD1, CTSA, CSGALNACT1, FERD3L, DPYS, ZNF133, ADAM12, MYL12B, SMDT1, SLC19A1, LILRA2, TMPRSS6, IFT80, ANKRD42, FBXO39, FLT4, RTEL1, GP2, TUT1, SOX14, GTF2B, CMTM5, KISS1, FIBP, CA3, SPMIP8, MEGF10, CFAP70, NAP1L4, EBF1, PCDHGA12, SNCG, UCK1, HLA-DMA, TMEM138, DNAJC6, CCDC181, SHANK2, BCL2L14, XRN1, CHCHD4, ATP1B1, CPT1C, QRFPR, WFDC6, CD9, CHST3, UGT3A1, SLAMF7, TLCD1, NEFM, VWC2, ANLN, EYA4, AKR1C4, CNTN2, FZD2, ARFIP2, KCNA4, TOR1A, VAMP8, CRCT1, PHYHIPL, ANKRD46, OR12D3, MKLN1, NOL6, RAB22A, GREM1, LIN54, PCDHGA4, NDUFAF6, PCDHGB4, HTATIP2, MATCAP2, UGDH, CXCL6, TAL2, PCDHGA6, RFX4, TCL1A, GRIN1, ASIC4, SLC13A5, TGFB2, IFT56, SIPA1, ACVR2A, PREX1, RAMP1, NUP62, SPAST, ST8SIA5, RER1, CLEC11A, EPO, FAM110D, EPHA10, CIDEA, VPS25, WRN, ERBIN, LEP, CDK5, SLC6A6, CDKN1C, DRD2, RBM4, PDLIM2, MRPS25, CALY, OPCML, CD1D, SOX8, NDUFA11, STAC2, YWHAE, TOMM40, RSU1, OTOP1, SMIM43, STARD3NL, MTRFR, PRAC2, ATP8B1, ELOC, TAMM41, PPP1R10, SLC6A12, H4C9, TCERG1L, UCN, DEFB118, ZBTB21, ABCD3, CDK11A, NDUFS6, CACNA1A, MAN1A2, RAB11FIP4, CEP97, RNF32, REG3A, CDK5RAP2, TIGD4, ZNF80, CARD11, FBXO16, GLIPR1L2, DPP8, ANKRD12, SLC18A3, ACVR1C, KCNK18, GPR26, STXBP5, ALPL, DPH1, CCK, MACC1, TGFBI, SERGEF, KCNIP3, LNX2, PRKCB, PCDHGB3, TAF12, PDE4DIP, PRR7, DHCR24, NOX4, NEBL, CRHR2, ZNHIT3, DUSP16, NMBR, MTRES1, UGP2, MEPCE, MFSD8, ZNF177, PDE9A, ABCA3, DEXI, DNAJA3, GPR75, SERPINB12, FFAR2, SLC24A2, CMTM4, PPP2R5A, RANGAP1, MAT1A, GRHPR, MLC1, LNPEP, HOXD8, FSCN1, HDC, NDUFA13, GPC2, FBXO6, FCRL1, GAL3ST3, MRPL37, LMNB2, DES, SOCS2, SRSF2, TMEM179, ACTN2, CDH5, ZNF385D, IGF1, RHOA, MT3, SST, ADRA2C, COL6A2, GABBR2, PCDHGA1, CLDN11, RAX, ZBTB32, FMO2, GYPC, EMILIN1, DEFB119, SLC38A4, HOXA2, TNFRSF10D, GLP1R, GJA10, POPDC1, SLC9A3, PLAC1, UTP14A, GCSH, COL11A1, ESX1, LRRC3, SCARF2, USP5, H2AZ2, SLC38A6, SPHKAP, LAMA4, MRPL36, RBM18, PKHD1, CHRDL2, OTUB1, CYGB, OGFOD1, MOSPD3, RPS18, EIF4EBP2, SLC18B1, GSX1, TC2N, FOXB1, LRRC15, TCP1, TMEM11, NT5DC1, ZNF346, GABRG2, MBTD1, CCND2, PDHX, BATF, AXL, FCER1A, TSTD1, LAPTM4A, RPL10A, PCDHGA9, AIM2, GIMAP1, BCL2, HNRNPA2B1, MYH4, ATP1B3, TBC1D1, TOMM7, DMBT1, PTF1A, MAGI2, EFEMP1, SYNDIG1, PALM2AKAP2, DPYSL4, WT1, HELLS, NVL, TMED7-TICAM2, VPS52, EPHB1, NID2, MRPS18B, GTF2A2, NKX6-1, ARID3B, HLA-G, PLSCR4, KPNA3, CCDC117, RGS7, G6PC1, ITK, AGGF1, CR1, TMEM121B, PODN, SPATA4, RASL10B, TLX2, ADAMTSL1, PCDHGA11, ZNF660, TCEAL2, LRRC41, MED26, SYCP2, TMEM130, P2RY6, PRPF38A, CHCHD3, TSSK6, COMTD1, ETAA1, HOXD11, KCNK12, DIMT1, ZNF207, MNX1, MCM2, SLC6A15, GPM6B, UHRF1, EDNRB, GATAD2B, CEP126, GLT1D1, TRIM40, ZNF213, CRABP1, HCN1, DLX5, USP48, LMX1A, ENTREP2, HHIP, CDK11B, H3-3B, IL15RA, TRIAP1, FEZ1, ALX1, AHSA1, RNASE3, IL11RA, COL5A2, OSR1, MMUT, DAW1, MFAP4, MKRN3, NOD2, MAPRE3, LHFPL2, KCNJ10, ABCB7, PRPF8, GRIA1, FOXL2, NT5C, RRP1B, FOXI2, ZNF300, ZNF560, G6PD, CYTL1, CAMSAP2, DNAJA1, ZBTB12, VPS36, EGFL6, DNMT1, MED12L, RUNX3, GLIPR1L1, HBA1, ADRB1, ALOXE3, SLC6A3, CYP11B1, KCNE3, PDE4C, CTH, CDX2, RCN1, DMC1, TAMALIN, DIO3, POU3F1, PKP1, SPARCL1, NEUROG1, UBA52, CD40, ATXN10, VSTM4, NRBF2, GPR87, PEX13, TMEM139, TMEM156, GNPDA2, TRIP10, PRDX2, UBE4B, SERPING1, ZNF536, CYB5R5, RHOBTB3, FLI1, PRDM14, TCN1, TRIM27, HOXD9, BNIP3, ADGRA3, ZNF501, TCTA, GATC, PCDHGA10, RECK, KIFC3, NPTX2, SFRP2, KCNS2, MFSD11, FOXJ1, IFT140, AKR1B1, CYP20A1, RAB7A, MRFAP1L1, KRT19, SMC4, CYP1A1, CD5L, HSPA5, HIF3A, REM1, OR1G1, UAP1L1, ACVR1, BNC1, RAB5C, HOXA4, LCE3E, MCF2L, ATAD2, RXFP4, OR10J1, PENK, RNH1, CBLN4, RIN2, MPHOSPH8, INPP5B, BPIFA1, TF, SFPQ, GFI1, DMRT2, MANBAL, CNTNAP2, TNK2, SYT5, JKAMP, CYB5R4, THAP2, BROX, BAK1, HTR2C, PCDHGA5, ZCWPW1, PKDREJ, CLIC3, RNASET2, CHST14, ARMC1, IGHMBP2, PMPCB, XDH, RASSF1, SERPINB5, DNASE1L2, HPS5, YPEL4, NFYB, DDX3X, HOXA7, DDAH2, BICDL1, COA1, GRIA4, AGAP2, GART, DLG2, VHL, ASB12, PCYT1B, GDF5, ST3GAL6, GAD2, PAWR, SOX17, KDM8, TLX3, UQCR11, ARHGEF3, IL20, IVL, PAPOLG, STAT5A, CREB1, RARRES2, CXCR2, SPDYA, TMTC3, DSE, MBOAT7, NPY, ZYX, CATSPERG, ANKH, CFH, EVI2B, FH, TM4SF4, XBP1, ZNF454, PIK3R4, ALG1, SSUH2, RAB15, TMEM177, MAMDC2, SCRT1, ACOT7, KCNG3, ABHD18, CACNG5, HOXA5, SP4, PCDH8, VSX1, ORC1, ANXA9, RAP2B, PROSER1, FLT1, C2CD2L, CMTM3, PCDHGB2, TAX1BP1, ZFP42, HTR1B, ORAI2, KLK2, SOX5, PDPN, ISG15, LCLAT1, AKT3, CDO1, MTERF1, SLC4A11, SLC5A7, EXO5, CDCA3, MITF, HSPH1, DGKD, MRPL20, SLC2A5, GSTP1, TAFA4, POU4F1, ALDH5A1, RBM42, SYN3, ZFC3H1, PCDHGA3, PSPH, ZNF132, PPP2R3C, DUS2, RRAGC, RPP38, PABPC5, PCDHGB6, NCAN, DRD1, NBPF15, FAP, SNX32, FAM3C, CD44, SON, ITGA2, CD1E, PHB1, CD1C, PKIA, CBX3, CHCHD1, GSK3B, TEKTL1, SLC26A5, EPSTI1, NEFH, PCDHGA8, NPR2, CDKN2A, SCN2B, SFRP4, RAB25, SLC2A14, CNN1, RPS25, SLC10A2, NTM, MTHFS, ESR1, DFFA, PRAC1, TMEM125, SACM1L, MFAP1, CCNP, GLUL, SPON1, TRMT5, GTPBP1, PDCD1LG2, IREB2, HSF2BP, CRTAM, KXD1, EXOSC1, LIN28A, ZW10, RPUSD4, F2RL3, SIRAL1, TBX20, ADRA1D, TOX2, FAM107A, ONECUT2, AJAP1, LRAT, CPLX2, UTP25, HOPX, TUG1, METTL21A, ASCL2, APOBEC3C, PPP1R21, PSMA3, SPARC, DDR2, SRGN, MIS12, NDRG2, CUL7, GUCY2D, RHBDD1, SORL1, STYK1, BTNL9, MAP4K4, HACE1, TAF1A, RASSF2, LRRC56, KL, USP18, CCDC126, AGO1, SH3TC2, GGT5, TAL1, SNX3, CD38, GTF3C5, CHODL, CAP1, CASP2, HLA-E, PAX7, MGMT, TJP1, TMEM97, FAIM2, ASF1B, SOSTDC1, PRICKLE2, TMEM43, PYGM, CCT6A, KRTAP20-1, EIF2S1, CRAMP1, MSI2, DLX4, EPHA5, LRRN3, FAM222A, NANOS1, BRS3, KCNH4, TUBB6, SPATA12, TSPYL4, KCNA3, SSBP4, C1orf116, RFX1, UCHL1, CCNA1, ADGRE3, TUBGCP6, MYT1, NTNG1, GPR160, KIAA1191, IKBKB, L3HYPDH, TNNI3, RASGRF2, KCNC3, ATP5MC3, CTNNA2, GABARAPL1, UBL3, H4C6, ALDH16A1, ASPA, HOXD12, OR1A1, IVNS1ABP, VIPAS39, CRHR1, PHACTR3, IL5RA, NEUROD1, CCDC40, RAB37, HOOK1, CNNM1, RSRC1, PTPN20, GOLPH3, ABTB2, ST6GAL2, GPR143, BRPF1, SYDE1, SPRTN, ACSL3, KCNB2, ABHD17B, ATP8A2, TBCCD1, TMEM132D, TAF5, IRAK3, HOXB7, OCIAD1, EEF1A1, DHX8, HOXB4, HSDL1, MAGI3, ELN, KIAA0586, HOXD10, CENPK, VMAC, TTLL4, ABT1, AMOT, CYRIA, PAK2, PPFIA2, GLUD1, MCHR2, HBQ1, ADAMTS15, PRLR, MCCC2, HSPA9, TMEM140, DPYD, ALOX15B, YWHAH, COL21A1, LCP1, GJD2, FSD1L, MAX, DZIP1, CXCL17, TMEM100, HCN2, PPM1K, ADAMTS14, TAT, NKX6-2, EVX1, PDGFRB, CD320, ALDH1A2, MYOD1, SALL3, KLHL1, RPL28, ALDH1A3, RASGRP3, PRLHR, CDK18, AGPAT2, RPS16, TXLNA, CD248, FAM107B, NF2, CPXM1, PTPRN, GDA, LAMA1, PURG, PRKAR1B, WDFY3, HAND2, RPS15, FABP5, UGT3A2, RWDD2B, PHLDA2, KLHDC2, PCDHGB5, EOMES, USP25, AHSP, TBX2, EIF3D, TOMM40L, SLC35G2, BPIFB2, KRT72, ARHGDIB, COX16, BAG5, SLC25A33, PRR3, TOB1, RPS26, FAM163A, SOX1, FEM1B, PATE1, FCRL3, IRAG1, TP73, FAM43B, BRCA2, EFHD2, LILRA4, DLK1, DNAAF1, DDX28, OLIG2, BRIP1, FGF10, RFC3, MSMO1, ACTL6B, IKBKG, SPATS1, RPA2, CYP2S1, HDAC9, TMEM183A, BTG3, SIGLEC7, OR12D2, ZFAND1, PPP1R14A, LVRN, PRAP1, FOXL2NB, TROAP, NDUFS2, SLC10A4, HBA2, KCNQ1, NRP1, NET1, SIX6, CEP290, MIEN1, IZUMO2, GALNT7, AATF, MBNL1, CENPQ, C9orf85, SLC20A1, SULF1, CD34, CNTN4, PLCD1, MSC, APIP, ERMARD, SMG8, MMRN2, AIFM3, DMAP1, DERL2, PTPRR, PCDHGB7, PSIP1, CSTA, PCGF1, CYP4F2, CTTNBP2, ZNF689, RFX2, MDM4, SLC2A2, FAM117A, SCNN1B, ABCC1, EXOC8, PTPRO, STAG3, KBTBD3, KCNK3, DYNLT5, POU3F4, RUSC1, RUFY3, LTC4S, HOXB13, KLHL34, DPP6, POLR1D, SETD6, POMC, EGR2, EEA1, ZNF804A, RPS11, PLAT, ACOT12, DAB1, UQCRH, FOXG1, GDF10, KCNA2, COA8, TMC4, P4HTM, KCNA1, CELSR3, WNT2, SLC25A44, FCGBP, PODXL2, ABCB8, ACOT11, WBP1, DONSON, KIF5A, NUDT21, TIMM9, ASTN2, SLC61A1, DSC3, GLB1L3, IGF2BP1, STX18, PDCD7, KCTD4, RMND1, CCL18, FOXA2, IL18RAP, GCM2, GNL1, TACR3, NF1, INA, FLRT2, BRD8, PTGDR, CHAT, BHMT, EMILIN2, GIPC2, SERPINB9, KCNA5, AFF1, CUEDC1, GEMIN6, IL4I1, WRAP73, FSD1, SPAG6, NHLRC3, TIMP3, GTF2F2, APOC1, PBX3, SLC18A2, NSMCE3, CAPN6, ATP6V1D, ZNF79, PAX3, ARFIP1, ADRB3, PARP2, MACROH2A1, ADCY4, GATA4, COG3, EXOSC7, H2BC12, BTF3, JAM3, RCN3, HTRA3, DLEC1, R3HDML, FAM135B, POLR2G, PRR15L, KDELR3, P2RX5, SIRPD, C1S, DNM3, ACADL, TBC1D16, MKX, DLC1, SSU72, SPOCK2, S100A8, ABTB1, EPB41L1, FBXW9, TBR1, CHRNA4, PCIF1, METTL17, CDC42EP5, FBXL22, APC, SRSF1, GPR150, TNFRSF1B, TUFT1, FOXD3, CCDC8, B3GNT3, RASSF5, FBN2, DUOX1, AAR2, FAXDC2, RGN, ATP5MC2, PPWD1, DRC2, CTNNAL1, LYN, ZNF154, H1-1, SLC38A3, TMED7, PCDHGA2, TIMM44, IPO7, MRPL21, DAD1, LBR, DEGS1, COG2, DGKE, CX3CL1, NBPF3, CD1B, IL1B, BRCA1, SLC7A3, KIF20A, ASTN1, TRA2A, SPATA19, GTF2H1, SCG5, ZC3H13, CYP7B1, FBXL13, EDN3, MS4A15, PCDHGA7, MCM6, MAPK13, DENND2D, VOPP1, H1-10, IMPDH1, DDAH1, FAN1, GDAP1L1, TMEM254, RSPH9, AASDHPPT, MORC2, MEP1A, F2RL2, KCNMB2, CLDN6, SSTR4, CREB5, ZNF573, ARHGEF25, PUS10, MORN1, AIDA, SCUBE3, HNF1B, PLD5, BDNF, FOXL1, ADAT1, CATSPERT, GPR83, NEURL2, LRRC17, MAP2K2, DYNLT2, RAPGEF3, COL1A2, CSDC2, CD8A, C1orf21, DDX42, ACOX3, ZDHHC16, EPB41, IL23A, MRPL2, KLHL21, CLK2, DDX1, DRD5, EFS, HOXA9, DUOXA1, GRM6, SLC8A2, TWIST1, CYP24A1, PITPNM2, HOXA1, ORC2, AUH, IMMP2L, BCAS1, RYK, DNAJB14, MYH1, ZDHHC3, GALR1, PRORP, GALNT17, PAX4, CARTPT, MYO1E, NUF2, TLE3, WRNIP1, IP6K1, ZIC1, LHX1, IRF4, LRPPRC, AKAP11, MRPL18, PRRT1, DNAJA2, SLC12A2, PRKD2, TRH, LMOD1, CRB2, SELENBP1, MND1, ADAMTS4, EHF, ISL1, FCGRT, CTIF

Column: pone.0104282.s008.xls-name-Unnamed_2
Caption: leaders in each pair is from 2 to 12, with an average of 3 (**Table S5**)  Linker and leader genes in each cross-talking pathway pair. (XLS)  Click here for additional data file
Genes (23): ELK1, EPHA2, BMP6, CDC25C, SORBS1, EPB41L2, FOS, EPHB1, PAK1, FN1, TGFBR2, VEGFD, PAK3, AOC3, C3, CD36, KIT, F11R, PDGFRA, IGF1, LAMA3, MET, MMP9

Column: pone.0104282.s008.xls-name-Unnamed_3
Caption: leaders in each pair is from 2 to 12, with an average of 3 (**Table S5**)  Linker and leader genes in each cross-talking pathway pair. (XLS)  Click here for additional data file
Genes (55): CTSB, EFNB1, ARHGEF6, SMAD4, PLG, GAB1, MMP7, COL4A5, SHC1, MBP, CHEK2, KDR, STAT5B, BMPER, ITGAM, COL4A4, GIT2, JAK1, CREBBP, CHRDL2, ITGAX, CDK1, AFDN, SOSTDC1, ETS1, PTPN11, GRB10, RAF1, COL4A1, BMPR1B, EP300, CBL, PXN, CCNB1, GRB2, PDGFA, BMPR2, ZFYVE9, FYN, JUN, COL1A1, TP53, VAV1, ACTA1, ABL1, ARHGEF7, COL4A3, THBS1, COL4A2, PARD3, PTK2, EGFR, NCK1, COL1A2, COL4A6

Column: pone.0104282.s008.xls-name-Unnamed_4
Caption: leaders in each pair is from 2 to 12, with an average of 3 (**Table S5**)  Linker and leader genes in each cross-talking pathway pair. (XLS)  Click here for additional data file
Genes (22): F3, A2M, JAM3, ELK1, PDGFRA, PLCG2, KRAS, IRS1, MMP9, CCNE1, EPHB1, PAK1, NECTIN3, BMP2, PLK1, ETS2, SORBS1, EPHA2, MAPK13, C3, TFPI, MET

Column: pone.0104282.s004.xls-Sheet1-A_list_of_differentially_expressed_genes
Caption: with normal samples, we identified 1488 differentially expressed genes and 1337 differentially methylated genes (**Table S1**)  A list of differentially expressed genes. (XLS)  Click here for additional data file
Genes (1431): KIF26A, TGFBR2, B3GAT1, CCDC82, GLYAT, NFYA, PCDH9, GDF10, CNN1, CSF3, CXCL12, EIF4G1, NDRG4, KLK8, FLVCR1, KIFC1, NR2C2, FANCI, SMYD1, S100B, OAS2, AQP1, ENTPD7, OXGR1, PTK6, LAMP5, FOLR1, ACACB, HBD, TMEM237, GDF11, HASPIN, RIMS4, EPB41L2, CFHR3, ORMDL2, LPCAT1, DNAH14, ACVR1C, APBA1, CDKN3, ICAM2, F3, TPD52, UBQLN4, SLC25A27, SLC16A12, ABLIM1, PTGER3, FAM3D, CRHBP, SGPL1, KLHL4, CCT3, PSD2, CSTF2, PDE8B, OLFM4, ACTA2, NFIB, SIX2, PDE9A, NPM2, CORO2A, PRR15, TSKS, EXOSC4, SHE, UBAP2L, KIF2C, TMEM243, VOPP1, AOC3, KLHL13, PPARG, CA3, CD300LG, H1-5, CCL23, SLC35D4, CREB3L4, SOCS7, FOXN3, ANXA3, ASPM, RAB11FIP3, SETBP1, AUH, ISG15, EZR, DOT1L, H2AC7, GMFG, EFNB1, LGI4, PLEKHH2, MIA, PRKCI, CPNE8, STXBP6, TMEM37, BARD1, IGSF3, STX11, TDO2, SDC1, FAM111B, DOHH, DENND2A, NAP1L3, TMEM178A, IFI16, BMPER, RHOXF1, DHRS3, MAD2L1, ACADS, DUSP6, POLA2, ADRB2, VIT, COMP, CLDN7, CLEC1A, CHEK1, ASPHD2, EDNRB, CXCL11, ANPEP, SYNDIG1, EIF1B, CYB561, ADH1B, ADH5, SOSTDC1, CLCN5, GNG7, PARD6B, MME, CRIM1, NECTIN2, CKAP4, SLC16A3, SNRPE, TMT1A, CILP2, KRT19, INTS6L, TIMELESS, MTFR2, TCEAL7, ART5, DCDC2, CHTF18, SLC4A4, CDKN1C, SIK2, DOP1B, LHFPL6, CPAMD8, STX6, ANKDD1A, KLHL29, DMD, PPP1R1A, CDS1, H2AC16, PRC1, TMEM139, TSLP, PLK1, SLC37A1, ART4, ADAR, ITGA7, PTTG1, MYOZ2, POC1A, SLC35F3, RNASEH2A, ZC4H2, ACSL1, KIT, COX6C, RBMS1, ABCC5, CITED1, CLDND2, KPNA2, CFAP45, H4C12, THRAP3, GALNT6, NXPE4, TMEM255A, TBX18, OTUD7B, PARPBP, PRRG4, FGFBP2, RIPPLY3, CDKN2C, SPC25, ST6GALNAC3, GOLGA8A, MAP1LC3C, TRIB3, F11R, CDC6, FBXO17, SDS, DDX6, NR3C2, SFXN1, CHAF1B, ARL6IP1, RYR3, NAV2, HMMR, CCDC87, SEMA7A, THRA, PRPH2, KCNJ11, MELK, ID4, COL23A1, CLEC4G, TXNIP, IL1RAPL1, WASF3, ZDHHC9, B4GALT3, KRT17, ARF1, SAV1, NOSTRIN, VANGL1, SAMD14, URB2, PTGER4, CACNG1, SLC2A4, TXNDC17, TAP1, ADCK5, CELF2, CENPK, CCDC125, MPPED2, VGLL3, RGS6, PRLR, HIF3A, MAL2, MARVELD2, INSL3, UTP20, ADAMTS1, MMD, NKAPL, RAB5IF, AHR, H2AC21, C2orf15, NRG1, PSRC1, NTN4, PPP1R14B, RBMS3, CTSB, CCN5, EPHB1, MCM10, DBNDD1, CLDN8, NMUR1, SERINC5, CDC42EP3, PARP1, COL6A6, CCNB1IP1, SEMA3G, CKS2, SLC35A2, SIGLEC9, CYP3A5, DKK3, ANXA1, RASGRP2, TMPO, RACGAP1, HELLS, CHGA, SOX10, OGN, RAD23A, NFIC, BDH2, FITM2, SORD, SCN4B, ERH, IL17B, NLGN1, PNISR, DCAF1, MRAP2, EOGT, TEDC2, RFX6, PARP12, SMR3B, FAM89A, TREM1, NECAB1, COPG1, LAMA3, DESI1, CDH13, SCAMP3, CNTNAP3, TEDC1, TMEM88, NDC1, ITIH5, PACRG, RASSF7, CBX7, MAOA, NCAPD3, CSRP1, USP43, CELSR3, TRIP13, TTF2, SIAH2, FAAH, TCF19, ENPP2, RDH5, CAPZA3, AASS, LRRTM2, MMRN1, TIGD5, FLRT2, FIRRM, PCK1, PHTF1, ARHGEF16, EBF1, PAMR1, DSC1, UCK2, CNRIP1, NPHP3, STON1, ALDH1A1, TDRD10, PDE3B, LMOD1, RBM18, TYMS, CDC7, CDH12, ENTREP1, CDCA5, ASXL3, ARSJ, LRRC34, TIGD3, P4HA3, GSN, LOXL4, COMTD1, EEF1A2, AK5, IGF2BP2, MRPS12, GABRP, PLK3, FAP, COL11A1, H3C1, IPO7, ADORA2A, ZWINT, MB, ISCU, AMOTL2, RABIF, CCN4, FKBP1B, H3C4, ZNF707, SCN3A, ARAP3, PRDM16, GFER, TMEM54, BUB1, CST4, CLCN7, TUBB2B, ECRG4, H3C10, CHST4, HOXA3, RNF128, ELMOD3, RMI2, KRT15, RPS6, NTF4, SLCO1A2, GLI1, KCNIP2, TLE4, RTKN2, KCNJ12, CFB, COL10A1, TMEM125, NNAT, PLAC1, MUSTN1, TPO, BMP8A, MEIS2, FAM199X, TSPAN7, NRXN1, FBXO6, FEN1, HSPE1, SFXN2, NMRAL1, PLCD1, HACD3, CDC20, ALPL, PTN, SGCE, HYAL1, WDR24, MFAP2, DLG3, MEF2C, FOS, CDH19, KIF11, CLEC5A, GJB2, UBE2C, RUNDC3B, FN1, KLB, AKR1C1, SLC52A3, CDCA2, INPP1, POLE2, SLC47A2, BMP5, OCLN, MBNL2, RIC1, MAF, PCYT1A, MET, TEK, EPN3, DEFB132, AIFM2, HEATR3, CCNB2, SQLE, PRRT3, ENPP3, ACADL, ECT2, CCL15, PGAP4, B3GALNT2, ANGPTL4, PPEF1, MND1, CD36, SLC1A4, GTF3C1, ATP1A2, RPL29, ARFGEF2, CD59, HOXA2, EEF2KMT, GALE, NAXE, SAMD9, N4BP3, PAFAH1B3, KLF9, PTPRZ1, NCBP1, ADAMTS18, SLIT3, STAC2, MRGBP, EZH2, PLK4, STXBP2, ATP8B4, PHYHIP, PLXNA4, NECTIN3, SGO1, CATSPERT, DEPP1, FGF7, CDKN2D, CMTM7, CIP2A, MCAM, KCNH8, SCN2A, RIGI, IBSP, LDB2, BUB1B, RPS25, BOP1, SORBS1, LEPR, ERCC6L, LRRC73, BIRC5, PLIN4, IGFBP6, GPSM2, PACSIN1, PLSCR4, NEK2, ADHFE1, KIF26B, CDCA8, TRIM63, CIDEC, JADE1, GPRIN1, FAF2, MEOX2, H2BC21, CKMT2, TMEM100, PPP2R2B, CCL7, HEPACAM, CBX4, SMARCA4, SELENOI, CD200R1, ADGRL3, RCBTB2, SLC27A6, HSPB6, CENPA, BCO2, FABP9, KIF4A, PJVK, H3C7, PIMREG, ANKEF1, FSD1L, UBE2S, LRFN5, MAP7, ST3GAL1, TSC22D1, DCAF10, PDZRN4, STIMATE, TPPP2, PDGFRA, SSTR1, UHRF1, TIMP4, H2BC12L, PKIA, DBF4, CDH22, EPAS1, COPB2, KANK1, EGR2, TPX2, TNFSF4, PYCR1, ELK1, SAC3D1, MBOAT7, RAD54L, KCNE1, CCBE1, BMP2, PHF6, MT1M, FAM162B, SRXN1, NKAIN1, MMP11, PLPP1, BACH2, TPM3, UGP2, NCAPH, VASP, CA4, ANLN, MYOC, CCDC178, HOXA7, FXYD1, GRAMD2A, GNG2, ZMYND10, HDGF, GRM8, NDNF, NCALD, WDR76, SMC4, SFRP1, CXCL2, SLC6A2, DNASE2, GPLD1, MFNG, PENK, RDX, RHOJ, SPINT2, C1QTNF3, SACK1D, FZD7, KRT14, LIMS3, F12, PWWP2B, CDC42SE1, LDHB, ATF3, CPE, BHMT2, NUF2, ANG, C1orf74, KIF20A, NLGN4X, RAB3IP, CENPO, IL1R1, NIPSNAP1, ITM2A, PDLIM4, AMY2B, PAQR4, UGGT1, ANTKMT, H4C9, GINS1, SEMA6D, FST, PUSL1, SOCS2, DPYSL2, C3orf52, LSR, PPP1R12B, CKAP2L, EPRS1, PPP1R15A, GPM6A, PNRC1, TRIM59, MAP3K15, ANGPT1, ANO4, PAK5, MEST, ATP6V0B, FAM110A, TK1, HPSE2, RAPGEF3, DYNC2I2, CDC25C, A2M, CXCL3, IRX5, PREX1, ESM1, TAT, MRPL13, CRACD, COL5A2, EPS8L1, SKA3, LIPE, GPR84, CSRP2, ITPRIPL1, CTHRC1, CEP97, NR3C1, TUFT1, ANGPTL5, IGF1, CENPN, OTUB2, MLXIPL, FABP5, TNNT3, SLC16A7, CCL28, GTSE1, JUNB, ISM1, LMO2, PPARGC1A, HSPB7, SYNM, ADAMTS5, CYTL1, CYYR1, RPL9, CDT1, TM4SF1, RIBC2, PLCG2, PLIN3, LYVE1, SGK2, ABCA9, CUTC, IL6, BRIP1, WDHD1, BNC1, MATN2, CDCA3, LYPD1, PROX1, SMG5, APOD, TRIM29, CSTA, TICRR, H2BC5, MSR1, NEDD9, LTBP4, RGMA, ZNF559, ABHD17C, OAZ3, CELF1, MRAS, PER1, CENPE, SULF1, ARID5B, CENATAC, MANEAL, SLC22A3, GNRH1, CD200, GPX3, CLCA4, SERPINB9, NPNT, NR2F6, CCNF, SYNE3, ADIPOQ, CLCN2, DGAT2, GINS4, PTH2R, TRMT9B, DSN1, DPYD, ABCA5, ARHGAP24, HCAR3, TWIST1, EGR1, PRICKLE2, COL4A6, RCAN1, ROBO3, UTRN, ADAM8, CLIP4, RAD51, CD80, HS3ST4, SPART, COA6, MYH3, DNA2, NCAPD2, DAAM2, SAA4, SRPRB, KLF15, LYLDT1, ARID5A, GOLM1, PANX1, PLPP4, HYAL3, MACROH2A1, SERINC1, OAS3, CPEB1, C10orf62, SMARCC1, H2AC15, MAB21L1, BAIAP2L1, PTGFR, CTPS2, ENSA, NDN, PPME1, CDH11, ABCD2, PPP4C, LGALS7, ZNF219, PBK, CDK5, PLD1, RPL26, FAM107A, EGR3, SLC35G2, RECK, CCT5, GJB7, FGF2, MRGPRF, GYG2, KLF6, MTHFD2, OPRPN, PLAC9, CLDN11, UGT2B4, ZNF623, FHOD3, LY6D, SLAMF8, JMJD4, DCTPP1, PLIN2, SPATA22, IGF2, RCSD1, NGFR, PTTG2, LRRC45, IER2, ACKR1, RNFT2, UNC5B, ZDHHC24, FAM217B, H2AC4, EMP1, ARHGAP11A, TBC1D31, RSPO3, SELENOP, CAVIN2, KIF4B, IRS2, IQCN, VIP, GAS2, RBP4, HPRT1, FGF14, AVPI1, TRIM11, SLC39A11, FOXM1, KIF15, ST8SIA1, RGN, TFPI2, CSN1S1, FAM184A, LIMS2, BMF, SRPX, IFFO1, NUP210, TRPM2, CENPL, AURKA, ETV5, CANT1, JPT1, VEGFD, LRP8, CCDC167, BTG2, CHD6, SGK1, ZCCHC24, GPD2, ANKRD35, SMPDL3A, ERGIC1, LRP4, DNAJC1, CRYBG2, SNX27, GEM, TOR3A, WLS, SHCBP1, NES, LARP6, CHST9, NHERF1, SPTBN1, FHL5, CNTNAP2, ARHGAP20, TNNI2, MCM4, DMGDH, LAGE3, ARL4A, CMTM5, TMEM97, NR4A3, MOGAT1, HSD17B2, XPA, MAMDC2, PDLIM3, CERS2, ANKAR, FLAD1, NACC2, FAM171A1, PLP1, DPP9, CBX8, HRC, KDM4B, SLC14A1, DPT, AOX1, TMEM71, CACNB3, ANKRD29, NRN1, DRD5, P3H4, MMP1, JAM3, NRG2, CHML, BEST1, ADAMTS9, HOXA4, STRBP, NAALAD2, RBM27, GINS2, SLX4IP, CLMP, CCDC3, GNG11, RNF150, GABRE, BMP6, HMGCLL1, FGFBP1, CD84, SLC19A3, CHL1, LRRC3B, SPDYE1, IL11RA, CRYAB, SYN2, CX3CL1, CCNL1, ALDH2, CHST11, NTF3, CLDN14, CLIC2, ZNF710, HSD17B6, CAV3, ALDH3A1, PODXL2, IL34, CAPS2, DDX39A, GABARAPL1, NEIL3, RNF186, PCOLCE2, TMTC1, C1QTNF6, SGO2, GPER1, TIGIT, PKD1L2, KDM5B, BCAS4, KIF18A, PSEN2, KLF4, MAP3K8, GSTM5, KRT222, FCGBP, FANCA, AKAP12, PCDHB6, MYH1, POP1, AUNIP, PFKFB1, KNL1, TAMALIN, CIDEA, SAMD5, KIF23, ANK2, USP44, CLCN6, ZNF768, ITM2B, KCNMB1, KLK6, KLHL14, LURAP1, ADGRL2, LMNB1, APOBEC3B, FOXO1, CAVIN1, ADPRHL1, PLAGL1, HAPLN1, ADD3, SEH1L, MYOT, ADIPOR1, CENPI, RSAD2, PCDH17, RNASE7, JTB, ZNF696, CLDN19, E2F2, UHMK1, GNAI1, DHCR7, SNCA, PLEKHN1, KIF14, ZDHHC20, CCNP, PRNP, PER2, NLRP1, PDE11A, GPC3, H2AX, WSB1, ETS2, CNTN6, RHOU, PCLAF, VSIR, ARHGAP42, SCN2B, DEPDC1B, PDK4, MRPS34, AP1M2, CIT, COG2, MMP13, ALDH1L1, PCNA, ARHGEF10, LETM1, CAPN6, AADAC, MMP9, H2BC15, F10, GPAM, SEC31B, IPO11, LY6H, G0S2, CDC45, LARP4, ZNF540, TESMIN, ROPN1, UBFD1, FABP7, SSPN, DUSP1, H3C12, TNFAIP8, ABCB1, TTC16, MAOB, BLM, NMT2, ADH1C, GRIK1, ANGPTL7, TMEM79, NUSAP1, ZBTB20, PTCH1, BDNF, CRB3, NDUFAF6, TANK, JDP2, JUN, CDCA4, RECQL4, ZNF462, ADH4, ADGRA2, PPL, RRM2, TP53TG3, S100P, TNFRSF4, DCAF17, GPM6B, ERC1, ETV7, PSMC4, HSD17B11, INTS7, GAB3, PI16, CX3CR1, PALMD, CASP12, HMGB3, RNF213, SPINK5, EID3, VWCE, KLHL2, ANGPTL2, VCAN, SCN9A, CLSPN, CFL2, SGCG, PDK3, ACTG2, E2F7, ARRDC3, FBLN5, RNF175, H2BC9, FBXL6, CES1, PAK1, TFPI, XIAP, PIK3R3, COL17A1, GPR146, LUZP2, DACT2, H1-3, PAK3, TDRKH, EPYC, HBB, FOSB, NKX3-2, DPP4, MBOAT2, H2AC11, GRAMD1A, EXO1, KRAS, H2AC13, ABCG2, IRS1, CIRBP, KIAA0040, AMIGO2, RND3, SLC26A4, CCDC8, MAPK13, ABRACL, TMEM87B, CDYL2, ALDOC, AKR1C3, FANCC, DNAJB4, ALDH18A1, TSPAN8, SACK1H, SCT, GIMAP8, KCTD12, SUMF2, KCNAB1, GPRASP1, PLCXD3, NR4A1, GREM2, SACS, SVEP1, CCL21, GK, PEDS1, LAMC1, NSG1, H2AC12, H2AC18, PPM1J, DIAPH3, MGAT3, METRN, HNMT, MISP, DEPDC1, SAA1, CCDC88C, FHL1, MYO15B, DST, RASIP1, MRPL12, SYNGR4, ABCA6, HLF, NR0B1, SH3TC2, PTH1R, BMP8B, BEGAIN, ROPN1B, OCA2, SLITRK3, TBC1D24, CCNE1, ASF1B, NAP1L2, PIK3C2G, TF, TAGLN, OIP5, TARS2, CUX2, GPRC5A, AMPD1, CLEC3B, WNT7B, C1QTNF7, TENM2, ESPN, MIF, IGSF10, HOXA9, VSNL1, CYP39A1, HNRNPAB, TACC3, AP2B1, KCNB1, CAND2, MFAP4, ZNF519, H2BC17, IGFL2, DTL, ESCO2, CCNG1, CDO1, FMNL2, EPCAM, H2AC20, CBLC, RASSF9, NDRG2, CHRDL1, MSI2, CORO2B, H2BC26, PIERCE1, SOD3, INHBA, FNDC1, CTPS1, AMZ1, NAV3, CEP55, ADGRB3, C10orf90, BTNL9, HOXA5, DCN, DPY19L2, DARS2, SYT8, CPA1, PAGR1, ABCA8, TP63, KLK5, ABHD11, GPD1, MKI67, QTGAL, CAMP, THSD1, SLC7A10, N4BP2L1, RNPEP, RGL1, PELI1, GYPC, RABEP2, TUB, ZNF502, PTGIS, EPHA2, LRRC8E, FAT2, ABCG1, ADIPOR2, RC3H1, RAMP1, MRAP, PLA2R1, BMX, MTURN, AP1S1, ERAP1, MAGIX, SPRY1, RAB26, CAV1, NUAK2, PGM5, ARHGEF4, PTPRM, PPP1R14A, SLC19A1, CENPU, ZFP36, RARRES2, CCN1, ELOVL3, H2AC17, DPP3, SBDS, LRFN2, AQP7, NCOA5, PELI2, COL12A1, WSCD2, LILRB1, STARD9, TNFRSF8, H2BC13, ATAD2, PNPLA2, EDN3, CKAP2, GIPC2, XKR4, AMT, PDE1C, STMN1, AGO2, GNAZ, TP53AIP1, H4C8, C3, CFD, LAMB3, SPRY2, KCNMB2, PDGFD, SPAG5, LRCH2, YPEL4, DNAAF3, CLYBL, PYGM, OLR1, RGS2, FMO2, AURKB, CTTNBP2, GHR
